Paper: PMC12373839
Gene lists read by software from the paper's tables and supplementary files (Rummagene). Names were converted to human gene symbols, whatever the organism studied; row order is not kept.

Column: 41467_2025_62751_MOESM1_ESM.pdf-2-Gene
Genes (16): PSMA5, SQSTM1, BAG3, HSP90AA1, HDAC6, CCT8, PSMB8, PSMA1, PSMA2, HSP90AB1, PSMA3, HSPA1B, HSPA8, PSMA6, PSMA4, PSMB7

Column: 41467_2025_62751_MOESM12_ESM.xlsx-Genes_ranked_by_fold_change-Gene_Symbol_1
Genes (937): RPL19, RPL28, ATXN2, ECH1, ZFR, UQCRC1, TRMT61A, IMMT, NDUFC2, PRP4K, NDUFS6, ACADM, HNRNPM, CDK11B, MYBBP1A, DECR1, EXOC5, HNRNPR, DDX6, ACADL, DHX8, ZMYND8, HSPA1L, CYC1, SAP30BP, SNRPD2, NUP93, CYB5R3, UBAP2, CLTC, PHRF1, GTSE1, PSMD14, COXFA4, RBM12B, HADHB, PSMC6, PSMC5, VAT1, MAP4, EIF3K, CNOT10, GMDS, POLR3D, PSMC2, HERC4, SRRM1, CGNL1, MYL12B, KIF2C, APEX1, PSMD6, RAB7A, HPGDS, COX5A, SFXN1, PRPF3, HMGA2, DDX41, HMGB3, NDUFV1, KRT8, CHERP, SULT6B1, MCM2, PITRM1, CIT, RPS10, SNRNP70, SUCLG2, COPB1, POFUT3, RPAP2, RPL27, ACSL4, ZC3H15, PTBP1, U2AF1, SEC13, RPS26, TCOF1, PRDX2, CDK12, KRT15, SYNM, ACAA2, STEEP1, PSMB2, RPS25, TBL1XR1, AHNAK, TRRAP, CSNK2A1, TUBA1B, CCT7, TUBB4B, SEPTIN2, CAPRIN1, DIAPH3, KNSTRN, EIF2S2, PPP1CA, GATD1, EEF1D, HNRNPC, UPF1, ZP3, POC5, DDB1, DNAJB6, NDUFS2, NDUFB5, EIF4H, DNAJA4, GLOD5, PSPC1, MRPL17, ACIN1, KCMF1, WDR33, CORO1C, ZNF318, TPI1, LRRC40, PSMD8, PRPF38B, SLC25A21, NDUFA7, CCT2, LARS1, MYH9, ASAH2, PURA, TUBG1, NUCLEOLIN, PRIM1, UROC1, SNRPF, GOT1, STOML2, SEH1L, IARS1, PSMA5, DDOST, SRSF7, ARPC4, NOL6, PHF5A, SSBP1, SLC25A5, AK2, NAT1, DNAJC7, CKB, ZNF207, DHX9, NSF, HSD17B10, TFAP2D, CAMK2G, ATP6V1G1, RAB10, MARF1, EIF2S1, ATIC, UQCRC2, IPO7, NUP205, PPIA, HSPA5, EFTUD2, SDHB, PSMD1, CAND1, P4HB, KPNB1, NUDT21, ALOX12B, NIPSNAP3A, TUBGCP3, RHOA, VPS13C, NPLOC4, RAB27A, MFAP1, FLII, TDRKH, SHMT2, KLHL38, PKLR, OXCT1, FKBP10, SF3B3, RPL8, DLD, ZNF687, CEP135, TUBAL3, DNAJA2, SF3B2, RPS9, CFAP20, RPL36A, NIPSNAP1, PCCA, GAPDH, PCMT1, DDX1, RPL31, SKP1, EEF2, FAU, DNAAF10, CSNK1D, AP2M1, PABPC1L, COX7A2, IDH3B, ACTC1, PSMA6, BTF3, RPS20, SRRM2, SF3B4, REEP5, ARPC1A, CHCHD3, STUB1, ALDH9A1, MARCKS, RBM39, CPSF4L, EIF3F, SON, PPP1CB, SREK1IP1, NCOA5, XRCC5, ABCF2, FECH, CTTN, DHX36, GNB3, ELAVL1, COX7C, DYNC1I2, EIF3H, NDUFB4, SCP2, SACM1L, STX7, ECHS1, GCN1, TOP2A, RRM2, CEP97, IDH3A, FNBP4, HABP4, SRSF3, TAF4B, CPT2, MGST3, RPL7A, ATP5PF, FUS, TTF2, KCNAB2, HIRA, HNRNPA0, RPL23, NAT10, COX6B1, ECPAS, GCA, SSB, MYEF2, FKBP3, SF3B1, NDUFA5, MAEL, ATP5MF, GSTA1, CTSC, TM9SF2, GBP1, DHRS7, COPS5, PSMB6, PACRGL, SLC25A11, CUL4B, SNRNP40, NDUFB8, RPL9, GPS1, PSMB4, RPL36, SEPTIN7, PHB1, CCT6A, SRSF12, RBM45, ABAT, G3BP1, RAP1A, WIPF2, PRMT1, SRSF1, RPL23A, CFL1, RPS11, CAD, PDAP1, PDE5A, RAB1A, EIF3L, PRPF40A, CTR9, CUL9, HCK, DNMT1, DNPEP, RPL27A, PFDN6, SNRNP200, KNTC1, NASP, CAPZB, TFIP11, RPL6, PCNA, NACA, WDR19, EIF2S3, DCTN2, RPN1, RAB3C, HNRNPH3, MDH2, EIF4E1B, ST13, CTNNB1, IPO5, RPL18A, URI1, DNAJA1, CCT3, USP5, DDX3X, TJP2, RBM17, TKTL2, TRA2B, TDRD3, TRA2A, PDCD6IP, EIF4A1, SEC23A, MAPRE1, RPAP3, NDUFB6, SNRPB, FUBP1, TXNDC5, HADH, CDC6, RPL11, MTHFD1L, RAB11B, ATL2, RPL15, EXOC4, POLR3B, PLEC, CAP1, CRAT, PSMD2, PDHB, POLR2A, ANLN, PSMD12, PSMD7, GET3, GDI2, ORC1, SNRPD1, CPEB1, PPIH, PRPF4, PRRC2C, POC1B, RPL10, CNOT1, NUP214, RPS19, TXNL1, RPS4X, PAICS, PC, SMC3, TRIP4, SASS6, RACK1, INTS13, ATP1A1, PON2, NDUFA2, ATXN2L, RPLP2, GRSF1, VPS33A, SCAF11, TAGLN2, RARS1, RSRC1, RUVBL2, ENO1, BAG6, UPK3A, MVP, PDIA3, CALCOCO2, LSM6, MT-ATP8, ELOB, LMO7, OVCH1, COQ8A, CENPE, LAP3, CSTF2, SND1, NDUFAB1, TAX1BP1, CETN3, GPATCH1, ARL3, PPP2R1B, MDH1, ANXA7, BTG4, VPS29, UFD1, TIA1, BICC1, DYNC1H1, NDUFS3, EIF5A, DDX4, ATP5F1A, USP39, KIF23, OAT, UBE3C, DNAJC9, DARS1, NAA35, HNRNPA1, CUL5, ACTN1, TALDO1, ERO1A, SEC24C, QARS1, ALDOA, DTX3L, NDUFA11, RPL22, NUP85, NAALAD2, NDUFB3, SOD2, MCCC2, TBK1, KHSRP, INTS3, U2SURP, WDHD1, RPL3, CELF1, SYNCRIP, GOT2, PFKM, PA2G4, ACTN4, YTHDF1, EPRS1, CNOT2, PSMA4, POLDIP3, ZCCHC17, RPN2, MYL6, CABIN1, RPL13, ARRDC1, CCT4, NPM3, STIP1, SRP68, RBPMS, POLR2L, PSMC3, PRPF8, VARS1, EMC8, RPS24, MYH10, GPI, SRSF2, SF3A2, RPS8, THAP11, CTH, UBL4A, UBN2, PUF60, GPATCH8, ILF3, RANBP2, EIF3C, SMN1, EXOC7, TNIK, STK31, CTNND1, ME2, RTCB, RPL34, ATP5PB, TAF10, EIF3B, RPS17, RPL24, BZW1, CTBP2, NUP160, DNM2, LUC7L3, HNRNPK, PLRG1, PNN, RTN3, CALM1, UBR4, MT-CO2, HSPE1, MAPK1, NUDC, HSD17B4, ASTL, AP2S1, H3-3B, FOCAD, SNU13, IDH3G, AIFM1, DYNLL1, VCP, PDIA4, CETN1, GRHPR, POLR2H, INTS10, PSMC1, RRM1, DIAPH1, CLK2, ENAH, RPL12, RPS7, CCDC47, MAPT, GSN, ATP5F1D, PIN4, NDUFB10, DECR2, PTGR1, TARDBP, FUBP3, ETFA, RPS15, SCYL1, HMGB2, ASCC3, SYMPK, RIF1, KPNA7, DCTN1, KRT19, DTD2, SNX10, ACAD9, TNPO1, ATP6V1A, SF3A3, H1-8, NEDD1, RPS21, GYG1, BTF3L4, UBC, RPS14, ATP5F1C, KHDRBS1, ALDH7A1, RPL13A, PCBP3, RBM25, AKR1C2, IGF1R, H2AC17, SF3B5, ETFB, CCT8, GLUD1, ALDOC, CNDP2, TOP3B, NDUFS1, NDUFV2, WBP11, RPL37, PLIN3, ATP5MC1, DDX5, VWA5A, MELK, RPL39, RTRAF, ZNF326, PRDX4, DYNC1LI1, DHRS12, PKP3, CS, TPD52L2, ACSBG2, KPNA6, SRSF11, VAMP2, KIF4A, SFSWAP, HNRNPH1, DDX39A, MAP2, CSRP2, ACADS, SEPTIN9, RPLP0, SRSF6, SPRTN, HADHA, PFN1, ALDH6A1, EIF4ENIF1, COX6A1, CCNL1, RPL5, RUVBL1, SUCLG1, SEC24B, BSG, HSPA9, FAF1, CMPK1, STRAP, UQCRB, TPRG1, KPNA2, PDCD11, RPL29, FBXO27, RPL30, ZC3H7B, FKBP1A, PAFAH1B1, NFRKB, ANXA5, PRDX6, FIP1L1, MOV10, CLTB, SF3A1, RPL26, MYL9, RPSA, SNRPG, TCP1, ACADSB, LSM4, TARS1, WASL, TM9SF4, ATP5PD, SNRPD3, LSM14B, THOC2, LGALS3, RPL14, CISD1, DYNLT1, SNRPE, MLF2, CAPZA2, EP300, INTS4, PRPF6, NPM1, ASPSCR1, PDHA1, RPL35A, NDUFS4, ARGLU1, MRPL13, PSMD3, UPK1A, TXNDC9, POLR2E, BUB3, TUBGCP2, WRAP73, ACTR1A, UCHL5, MYLK, PDRG1, HIP1R, CKAP5, PSMB7, CAPZA1, HDLBP, RPS13, PRKDC, RBM18, SUCLA2, LSM2, PAIP2B, SMU1, PSMA1, ALDH2, PHB2, LSM12, NSUN2, EIF2A, NDUFB1, SET, PGK1, PARP1, DTYMK, HSDL2, AIMP1, COPA, SNRNP27, RPL7, SPTAN1, CALR, MYO1E, NNT, CRYBG1, HSPD1, RDX, GAR1, LUC7L2, CSNK1A1, CPSF2, NGLY1, ZP4, SAP18, EIF3D, FTCD, NUP54, SMG9, BCAS2, SFPQ, RAD23B, GALNT2, PSMC4, RPS6, DDX46, COX4I2, EEF1B2, SLC25A3, CPSF3, SKIC3, LUC7L, SRSF9, AP2B1, DHX57, PCK2, ECI1, ZNF830, PPIB, EXOC1, PSMA2, NONO, EML4, RPS23, AKR1B1, RPS27L, RPS5, ATP5IF1, MIF, EIF3M, PRXL2B, RCC2, SUB1, MATR3, CAB39, COX6C, ATP5PO, ACLY, SCAF4, USP10, COX5B, EIF4G1, HGS, SRI, PSMB3, RTN4, SF3B6, ARIH1, ACSL1, DNAJB1, FARSB, ILF2, CUL2, RYR1, EIF1AX, RBM14, COA3, AIMP2, SNRPA1, RAC3, EIF3I, PSMD4, VPS4B, TJP1, PCNT, PSMD11, PSMD13, IK, CD2AP, RSRC2, HNRNPAB, VDAC2, ORC5, VDAC3, PKM, SETD2, MYOF, ACO2, ZC3H7A, LDHC, ABCF1, SERPINA6, RBMX, FBL, CYB5A, RPS16, PIH1D1, PLAA, PAXBP1, CLK3, RAE1, DHX15, FKBP2, HSP90B1, G3BP2, KLHDC10, RPL10A, CDC42, TAF15, NDUFA12, RPL17, UBXN6, PLK1, GLG1, PSMB5, DSP, DNM1L, UQCRQ, TAF9B, EDF1, NDUFS5, PSMB1, TSGA10, SNRPB2, PYGL, RAN, FNTA, RPS18, HSPA8, PLIN2, HSP90AB1, ARF5, EIF4B, TPR, PCM1, SRSF5, PRDX3, CUL1, CCT5, PSME1, PSMA3, THOC6, LSM7, RNPS1, FILIP1, UGP2, NUDT16, EIF3A, WRNIP1, RNF113A, PDIA5, ATP1B3, UPK1B, SART1, ANXA1, HCFC1, ATAT1, NDUFA3, CACTIN, MUC6, NUP50, COIL, ERLIN2, ZP2, HNRNPL, KARS1, DOCK7, CAMK2D, THOC1, ATP5F1B, RPS12, MYCBP

Column: 41467_2025_62751_MOESM12_ESM.xlsx-Genes_for_GO_term_ranked-Gene_Symbol
Genes (96): CLTC, RIF1, CCT4, TM9SF4, PIN4, SEH1L, RTN3, CAMK2G, ATP6V1G1, TSGA10, ELOB, ATP5PF, FKBP1A, ABAT, SEC13, CCT7, FNTA, CAD, EIF5A, NUP160, HSP90AB1, CCT2, POLDIP3, POC1B, NAA35, ACSL1, ARL3, COPA, ZCCHC17, RTN4, GLOD5, GALNT2, SEC24B, USP5, CRYBG1, SEC23A, RNF113A, ACTN1, NUP205, HMGA2, PCCA, CGNL1, MAPT, DYNLL1, RPL12, ZC3H15, ACTN4, DDB1, DNAJA2, ACAD9, DNAJA4, TCP1, KNTC1, IPO7, SUCLA2, GTSE1, CS, NUP54, CCT8, POLR3D, ATP5F1D, NIPSNAP3A, HSPA1L, KRT8, RPN2, TXNDC9, CCT6A, GAPDH, ERO1A, KNSTRN, TM9SF2, DNAJA1, RPS20, PDAP1, CCT3, PPP2R1B, UROC1, TNPO1, FKBP2, SMC3, AP2M1, VPS29, GDI2, POFUT3, TCOF1, MAPK1, KRT15, NUP85, GMDS, KPNA2, COPB1, CCDC47, TDRKH, NDUFS4, ACAA2, TFAP2D

Column: 41467_2025_62751_MOESM13_ESM.xlsx-Protein_Quant-Unnamed_1
Genes (130): TLN2, FXR1, RPL21, RPL15, POU3F1, HSPA8, RPS11, PELP1, PSMB8, RPL35, RPL32, TUBA1B, BAG2, VPS11, TAGLN2, HSP90AB1, IFI16, RPS16, HNRNPH1, ARHGEF2, HNRNPU, RPS14, SQSTM1, CAPRIN1, RPL7, RPL31, PSMA7, PSMB4, RPL4, BAG5, RAB1A, PSMB1, RPL12, RPL6, RPL13A, HSPA5, HNRNPA1, B2M, SFPQ, PRPF19, HBB, RPA2, RPL5, PSMA5, TFRC, RPS9, PSMA6, LMAN1, RPL19, PRKAR2A, RPS13, WDR18, HNRNPR, RPL13, ESYT2, PSMA3, BAG3, DCTD, TUBB4B, CCT8, RPLP2, PABPC1, RPL28, ILF3, RPS20, MNT, PSMB2, PSMB6, RPL23A, RPA1, RPS2, RPL10A, RPL14, SAP18, IGLL1, USP10, PSMA1, HNRNPM, RPL35A, RPL8, NUCLEOLIN, RPL3, CCAR2, RPL18, HSP90AA1, RPS3A, SYNCRIP, ARHGEF7, HSPA6, HNRNPUL1, TRIM21, RPL7A, HNRNPA2B1, MKI67, HDAC6, NONO, RPL24, AMPD2, TUBB, RPS4X, SNRNP40, RPS7, RPL10L, RPS18, PSMB5, RPL18A, CLEC16A, TRA2B, HNRNPA0, HSPA1B, RPS3, IGLL5, RPS28, PSMA2, NPM1, HNRNPL, RPS12, RAB11B, RNPS1, BAG4, PSMB7, PABPC4, RPL29, HNRNPC, RPL27, PSMA4, CANX, ERH, TJP2, RPL11
